Paper: PMC7127685
Source: Rummagene, which extracts columns of genes from supplementary tables. Genes are given as human symbols even where the study used another organism, and not in the table's order.

Column: main.nxml--Unnamed_0
Caption: IFN receptor complex depends on tyrosine phosphorylation, serine phosphorylation, and acetylation of IFN receptors (**Table 1**)  Classical Polypeptide Modifications in the IFN–JAK–STAT PathwayIFNAR1IFNAR2IFNGR1IFNGR2JAK1JAK2TYK2STAT1STAT2
Genes (9): IFNAR1 IFNAR2 IFNGR1 IFNGR2 JAK1 JAK2 STAT1 STAT2 TYK2
